Source: Rummagene, which extracts columns of genes from supplementary tables. Genes are given as human symbols even where the study used another organism, and not in the table's order.

Genes (1137): SEMA5A, IGF2R, PCSK5, ITGAV, ATP6AP1, F11R, JAG1, CEMIP, OR10G8, C2, ACE2, UNC5C, NECTIN1, TF, CREG1, CNNM3, FGFRL1, HLA-DPB1, SERPINA7, TGFBR2, TM9SF3, LYVE1, C4A, NPPA, SGCD, M6PR, LRIG1, CPM, PLPP1, SERPINA6, CACNA1C, TSPAN6, PEBP4, CLEC1A, TMUB1, FKBP10, SLIT2, LMBRD2, GAS6, PDCD1LG2, COL6A2, PLTP, ADGRG6, IL33R, CD34, HTR6, TBXA2R, HRC, PDGFRA, NRXN3, CD58, PLXND1, TLR2, CYP2C8, GPRC5B, SUSD2, TSPAN9, FAT4, BTD, CACNG8, IL4R, FBN2, CD70, SIRPA, OGN, PRSS23, ERBB2, SERPINA1, SEL1L, NOTCH3, FOLR1, F2R, SLC35A5, CD48, IL1R1, TNFRSF11B, ACP2, ABCA1, SLC38A9, BST1, TXNDC15, SORCS2, PLA2G15, PAMR1, APCS, AREG, TRHDE, CNTNAP1, SGCA, ECM1, MICA, CADM1, DCBLD2, PLOD3, TPBG, TNFRSF1A, ICAM1, PCDHGB7, ADAMTS15, TENM1, NTM, WNT5B, CALR3, ADGRA3, GABBR2, IL18R1, CA12, SIGLEC5, VCAN, SLAMF6, CD82, SCN2B, ATRAID, IGSF3, SLC6A8, MEP1A, SORL1, MYORG, SPPL2A, BMP4, PCDHGB3, GCNT2, UNC5D, LRP4, LPA, APOC4, SPINT2, HAPLN1, ACE, LRRC15, MAN2A1, S1PR2, LGMN, ICAM2, TMEM63A, ITIH1, CHSY1, TM9SF1, EPHB3, B3GNT2, LAMP2, IL10RB, CXCL16, PAM, FBLN2, DCN, HYOU1, PLXNA3, MMP16, PCDH19, PLPP3, NEO1, ST14, CEMIP2, CSGALNACT1, ITGA10, CLU, CNTN3, FKBP9, PLVAP, CD276, GLMP, TGFB3, ADAM20, NPTN, GPC1, GPLD1, PLXNB2, TMEM181, HMCN1, DSG1, TRABD2B, FGL2, CPD, SOD3, SELENOP, PPM1L, SULF1, CHL1, MUC3B, SLC5A3, EVI2A, MXRA5, CTSL, CHST7, IL17RD, CD68, SLC12A2, ADAMTS2, CD151, GGT5, HLA-E, SUN2, SSR2, KIR3DL1, IGSF11, B4GALNT3, SLC23A2, SLC8A1, SLC29A2, FBLN7, EDIL3, FAM151A, ATRN, VIPR1, IL4I1, EPHB1, PCDH12, TSPAN4, EYS, FCN2, TEK, EFEMP2, NEGR1, CD38, ITGB3, CACHD1, EMC1, PSAP, ULBP2, MST1R, CLPTM1L, GDPD5, LRRN3, HLA-B, STT3B, DSC3, TENM4, DMBT1, LFNG, SIDT2, SLC29A1, NECTIN3, VWF, MST1, ALG9, KDR, SPP1, MASP1, ISLR, SLC7A1, IGDCC4, SLCO4A1, MME, ITFG1, SLC12A4, COL12A1, SFRP4, ADAM9, ADGRE2, PSG4, MGAT4B, ABCA8, QSOX2, ITGA1, MRGPRF, RCN1, SLC2A9, COL1A1, TIMP1, LAMA2, GRN, HLA-DRA, SLC26A8, TNC, ASPN, DKK1, CTSF, CXADR, SLC39A10, PTGFRN, B4GAT1, PCDHGA11, ADAMTSL1, ITGA4, APOD, APOM, SLC2A4, SERPINA4, FBN3, FKRP, CILP, FAM20C, MIA3, TENM2, CP, LAMB1, NECTIN2, ELFN1, ADAM15, ITGA5, SLC22A23, SLC1A3, CDH2, GALNT18, ICAM5, TACSTD2, SLC2A12, PACC1, LTBP2, MAN2A2, BSG, APOF, NPHS1, TMEM9B, ENPP4, LOXL2, TPP1, CLEC14A, RNF122, ATG9A, SERPIND1, MFSD8, CORIN, C4BPA, NRP1, GLB1, HSP90B1, SEMA4D, P4HA2, CFHR3, ESAM, PLAT, ALB, KLKB1, TMEM87A, MMP23B, AXL, CPZ, ATP1B3, CD274, PTPRD, PTPRZ1, ORM1, EDA2R, SIRPB1, TFRC, EDEM3, ARSD, FLRT2, FAM234A, PLBD2, BMPR2, FAS, ENTREP3, COL4A2, C1orf159, MFAP3L, SEMA4B, SCN7A, TTYH3, APCDD1L, TGFB1, HGSNAT, APOB, PCDH18, CEACAM18, ENPEP, CD36, ERO1B, PSG11, HEPH, INHBC, PRNP, ARSJ, DNER, ABCB6, IFNAR1, APMAP, THBS3, LGALS3BP, NTSR1, TMED4, POPDC1, PON2, TMEM179B, AGT, MFNG, ADCY5, LRRC8C, CD93, SERINC1, CD55, HEG1, MTX1, NOTCH1, LAMA5, TRPC6, SERPINH1, SLC44A2, ELAPOR2, PLXNB1, PTPRM, UGGT1, NAGPA, SLC7A2, BST2, C6, ROBO4, INSR, SLC26A2, SLC43A3, LAMB2, PLPP2, PEAR1, SERPING1, STT3A, DSC2, CD109, LEPR, THSD1, LRG1, LMAN2L, COL6A3, GPR107, OPCML, HLA-C, GOLIM4, EMILIN2, COL1A2, VSIR, SLC15A2, TM2D1, FAM20A, DPP4, PTPRS, CLPTM1, EVA1C, IGFBP3, ADORA1, PXDN, AGTR1, NT5E, GPR176, A4GALT, CFB, FLRT1, PIGN, PROS1, LYPD1, POSTN, PTK7, LRRN4CL, FCGRT, MATN2, GGCX, AEBP1, ASAH1, MGAT5, NPR2, LSAMP, ITIH4, NOX4, FMOD, ADGRF4, CHST12, HYAL2, SLC16A12, CFHR2, HP, SLAMF1, BMP10, PLOD1, GPC4, ADGRE1, SLC38A1, WFS1, SPAST, CDH5, LARGE1, SLC6A9, ADCY6, CYBB, GFRA1, LBP, SIL1, TMEM62, BACE1, TMTC3, FGA, PLOD2, FZD4, SERPINE1, PLD3, GDF6, NCAM2, ITGB7, RECK, DCBLD1, COX5B, ADGRA2, SLC12A9, S1PR1, JCHAIN, AQP1, SULF2, CTSK, LRP10, NPTXR, PIEZO1, OTOGL, MOG, HGF, FNDC5, ABCC8, GALNT17, MRC2, ECE1, SCARB2, PCDH7, ERBB4, NPC1, LPL, TMEM219, IQSEC2, SERPINF2, TM2D3, ERAP1, LCAT, NCOR2, POFUT2, PCDH1, CLDND1, GALNT1, VSTM4, TMEM131, SCUBE3, RHBDF2, CRIM1, LIFR, FKBP7, NAGA, EFNB1, PCDHGC3, F5, OSMR, SCN4B, APLP2, ITGA11, SERPINE2, ANGPT1, CDH4, C4BPB, A1BG, MCOLN1, ADGRD1, SLC9A6, BPIFA1, LRRC32, CNNM2, FST, CADM3, ST3GAL6, SLC3A1, INHBE, SCN1B, SLC12A7, ADGRL4, NTN4, PTTG1IP, MET, FGFR1, SLC1A4, SGCE, NCEH1, SUN1, CERS6, COL15A1, PLAUR, SLC9A7, CPVL, HLA-DPA1, TMEM26, LILRB1, ERFE, DAG1, GOLM2, WNT5A, FN1, EFCAB14, DCHS1, ROBO2, ENPP1, PLA2G10, HLA-G, PODN, CALU, SLC22A3, ACKR3, FBLN5, MILR1, CD53, S1PR5, F11, CD164, AQP7, SLIT3, PPIC, PTPRC, POGLUT3, SUSD5, CELSR1, TLR4, LDLR, EPHB2, POGLUT1, SLC8B1, COL14A1, PI16, APLNR, CLCN6, ROBO1, TSPAN13, PIGT, HRG, H6PD, COL6A1, ALG12, TLR3, PANX1, CLN5, SLC44A1, SLC1A5, PCDHB8, CLCN5, CSMD1, CCDC80, EXT1, TNFRSF19, SLC12A6, CSPG4, MFGE8, GOLM1, EOGT, SEMA4G, CTSC, ECE2, SLC24A3, TRDN, MEGF8, COL3A1, C1QTNF3, ADAMTS9, SLC11A2, ABCA2, HPX, SEMA6B, MAN2B1, CADM4, SLCO3A1, FRAS1, NPR3, GLT8D1, ADGRF5, ITGAL, PTX3, IGSF1, FLT4, ADAMTSL4, CRLF1, ANGPTL4, SEMA3C, EFNB2, TMEM106B, MBTPS2, EPHB4, PCDH9, NNT, ENG, TSPAN31, PRND, TGFBR3, COL5A3, PON1, FAM174A, KCNE1, SCARB1, EPHA2, ITGB1, RNF149, S1PR3, EPHA4, THBS1, CD59, IKBIP, CLEC2B, ORM2, JAM2, SERPINA10, BSCL2, TMEM43, TMEM132A, SHISA4, MICB, LMF2, HSPG2, COL6A6, CSF1, TSPAN15, SERPINA3, ARSB, ADCYAP1R1, DKKL1, TGFB2, GANAB, SPPL2B, DKK3, TOR4A, CD163, TMX4, PIGS, EDNRA, GAA, COLEC12, ITIH2, IL3RA, PCDHGB1, ITGB5, FAM234B, LRP3, AFM, CTHRC1, TRIM28, ITGA2, CD46, LRP12, NFASC, VTN, DSG2, ACVR1, CASQ2, SCAP, CTSD, POFUT4, CERS2, CD14, ATP1B1, GNS, CADM2, ANTXR1, WNT11, TOR1B, NCLN, ADGRL2, ABCA9, ASPH, FGG, LMAN2, HS6ST2, AMIGO2, LTBR, NASP, FAM174B, MCAM, ART4, DGCR2, LNPEP, SMO, SLC9D1, CFHR1, F3, MEGF6, PDGFRB, MFSD11, LRP5, HSPA13, PCDHGA7, LRP1, TMC7, ADAMTS7, ITGA3, TNXB, IL17RA, SLC39A8, HPR, PCYOX1, ROR2, IFNGR1, LRRC8B, SLCO2A1, SLC4A10, LMBRD1, PSG9, NTRK2, CLCN3, FCGR1A, GDF15, ALPL, LAMA4, PTPRK, IL1RAP, CFH, LAMP1, THBS2, ATP6V0A1, LRRC8A, MEGF9, NID2, ABCC4, MFAP4, FAP, UNC5B, STS, PDGFC, GPR161, PRELP, CALCRL, OLFML3, SRL, SGCG, SCARF2, PTGIR, COL5A2, PODXL, MUC13, IFNAR2, CCDC126, HSPA5, PCDHGA12, ADAM17, TMEM259, SLC19A1, TOR1AIP2, TMEM9, TFPI, IL6ST, NOMO2, TLL1, BTN3A1, PPT1, PTPRG, MERTK, SNED1, PPIB, STIM1, SEMA7A, CACNA2D1, NOTCH4, GALNT5, PAPPA, SLAMF7, TNFSF18, NRCAM, NUP210, NOMO3, SCARA3, AMIGO1, SLC46A1, TTC13, HHIP, LAMA3, MPZL2, TMEM87B, CHRNA6, FAT1, TMEM63B, GGT7, TFPI2, PVR, SLC36A4, SLITRK4, CDCP1, PTPRB, ITGA8, GINM1, THBD, LTBP3, KCNK3, PIK3IP1, ANPEP, PROM1, JAM3, SGCB, DLL4, SLC4A7, STAB1, PCDHGA3, PCDHGA8, F2, LTBP1, KIRREL1, FLT1, ITGAX, LUM, CEACAM1, AMBP, TCTN2, NAXD, TNFRSF11A, NRP2, A2M, CD80, NLGN1, TPST2, GBA1, SORT1, CPB2, THSD7A, ST3GAL1, ANGPTL6, ANGPT2, PTGDS, SDK2, IL13RA1, ITGB8, TMEM245, MELTF, TNFRSF10C, ATP6V0A2, PGF, TMX3, SLC15A4, C8B, SYPL1, ADAM23, EXTL3, RXYLT1, PCDHGB4, PTPRF, C1GALT1C1, CLMP, CDH6, PGAP6, AGRN, KREMEN1, LOX, SLC2A13, KNG1, LSMEM2, KIAA0319L, PLXDC2, TTC17, CFI, IGF1R, TMED7, ST3GAL4, ITM2B, IL27RA, SLC2A3, RYK, HEXB, P4HA1, FAM20B, GALNT11, EMILIN1, PCDHGB5, P3H1, GREM1, LY75, EMP1, EPHA5, ADCY9, VASN, HLA-DRB1, PTPRJ, RFNG, LOXL4, BMP1, HEXA, NCSTN, CD40, ROR1, VSIG10, CASD1, SERPINF1, SERPINA5, SLC6A6, SLC22A5, SLC3A2, ICAM3, DPP7, ITGA6, IGSF8, PLXNA2, THSD4, HLA-A, GNPTAB, CDH13, SLC19A2, NCAM1, CTSB, GNPTG, PLXNA1, MPZL1, ANO5, POMGNT2, DISP1, THY1, MXRA8, CD63, SLC39A6, ADGRF1, ACAN, CD69, RNF13, FSTL1, TMEM231, VCAM1, SCN5A, HS2ST1, DCST1, MDGA1, CACNA2D2, ABCC9, HLA-F, ELFN2, COL18A1, BACE2, ITGA9, CD200, ST8SIA2, FAM174C, SSR1, FURIN, FBLN1, FBN1, SLC39A14, FAM171A1, OSTM1, MFAP5, SLC6A2, BMPER, PTGER4, F2RL3, TMEM63C, POMT2, BGN, CDC50A, PCDH17, SV2A, IL31RA, PCDH10, TSPAN3, IL13RA2, GGT1, NOTCH2NLB, ANO1, EMP3, ADORA2B, SLC22A4, TGOLN2, EXT2, B3GALNT1, NOTCH2, EMB, PECAM1, SLC2A1, STEAP4, ADGRG1, MMRN2, RELL1, NDUFB4, AOC3, B4GALT3, P2RX4, TNFAIP6, C1QA, LIPG, PIEZO2, ENTPD1, GPNMB, TMED9, TINAGL1, LTBP4, ANGPTL2, NCR3LG1, CDH11, L1CAM, DNASE1L1, BTN2A1, CD44, PBXIP1, TENM3, CDH10, SEMA6A, SERPINC1, KIT, LAMC1, PLAU, ABI3BP, BCAM, ITGA7, ADRA1B, P2RY2, CD37, ABCC5, PXDNL, LGR4, ALCAM, COLGALT1, SEMA4C, TMEM182, COL16A1, ANO6, ADAM10, SIAE, EGFR, ADAM28, APOH, SV2B, RPN1, CANT1, PGAP1, GPR174, CNNM4, PROCR, BLTP1, VLDLR, HRH1, ITGB2, TIE1, CD47, NAALADL2, FAM171A2, BPNT2, PKD1, FREM2, COL5A1, EFNB3, SEZ6L2, TSPAN8, SELE, TNFRSF21, COL2A1, AHSG, PTGER2, ENPP5, ICOSLG, LRRC4B, LRPAP1, SLC44A5, ABCC1, SLC5A1, MMRN1, GLG1, SUCO, LAMA1
Column: NIHMS1874059-supplement-Supplemental_Tables.xlsx-Supplementary_Table_1-Unnamed_5
Caption: cardiomyocytes, cardiac fibroblasts, cardiac microvascular endothelial cells and coronary artery smooth muscle cells, respectively (**Supplementary Table 1**)

Genes (126): IL17RA, ENTPD1, SLAMF6, PLAUR, IL18R1, PVR, CD274, CD276, SEMA4D, KDR, ERBB2, TNFRSF1A, CD82, CD93, ICAM3, TNFRSF11A, ICAM1, CD163, FCGR1A, ITGAV, PTPRJ, MST1R, IGF1R, GGT1, CD38, L1CAM, SLAMF7, IGF2R, LAMP2, CD69, CD36, FZD4, ART4, CD200, CD47, CD59, SEMA7A, TLR4, ANPEP, ITGA1, NRP1, NT5E, JAG1, ITGB3, PRNP, ITGA6, LAMP1, PTPRC, CD58, CD46, PI16, CDH5, BST2, JAM2, CDH2, MELTF, IL3RA, TFRC, CD164, ICAM2, CD80, MRC2, NCAM1, CD37, TNFRSF21, ADGRE2, LRP1, CDCP1, BCAM, ENPEP, CD151, LIFR, CD53, MCAM, TLR2, ALCAM, ACE, SIGLEC5, KIT, NECTIN3, CD68, IL6ST, ADAM10, ICOSLG, SLAMF1, TLR3, CD34, NECTIN2, CD63, CD14, IGSF8, IL4R, ATP1B3, PROM1, ITGA5, F3, FAS, INSR, CD70, BST1, BSG, S1PR1, PDCD1LG2, CD44, SIRPB1, CD109, MME, PTGFRN, THBD, NECTIN1, VCAM1, CD40, CD55, THY1, SLC44A1, ITGB2, PECAM1, DPP4, SELE, FGFR1, LEPR, F11R, IFNGR1, CD48, ITGB1, TNFRSF10C
Column: NIHMS1874059-supplement-Supplemental_Tables.xlsx-Supplementary_Table_1-Unnamed_31
Caption: cardiomyocytes, cardiac fibroblasts, cardiac microvascular endothelial cells and coronary artery smooth muscle cells, respectively (**Supplementary Table 1**)

Genes (64): TMUB1, CLCN5, SPAST, HSPA5, HPR, ABCB6, RXYLT1, SUN1, TMEM63A, TMEM179B, IQSEC2, NPPA, APLP2, TMEM181, SLC1A3, TMEM63B, SLC15A4, SLC16A12, TTC13, PPM1L, TMX4, CCDC80, MTX1, ATP6V0A1, B4GALNT3, BPIFA1, HTR6, PBXIP1, RNF122, GOLM2, PPIC, MUC3B, SUSD5, C1GALT1C1, SLC12A2, NASP, SLC6A9, NDUFB4, TTC17, EFCAB14, LSMEM2, SHISA4, SLC4A10, COL5A1, SLC44A1, HRC, RHBDF2, AQP7, BLTP1, PEBP4, SLC9A7, COX5B, C1QTNF3, FAM151A, TMEM43, HSPA13, TMEM63C, FAM234B, TRIM28, CACNG8, THSD4, ALG12, NNT, TOR4A
Column: NIHMS1874059-supplement-Supplemental_Tables.xlsx-Supplementary_Table_4-Unnamed_5
Caption: cardiomyocytes, cardiac fibroblasts, cardiac microvascular endothelial cells and coronary artery smooth muscle cells, respectively (**Supplementary Table 1**)

Genes (14): HRC, SERPINA10, PEBP4, APOM, PXDNL, LSMEM2, WFS1, KLKB1, CFHR2, TRDN, CFHR3, ITIH1, ABCC8, APOF
Column: NIHMS1874059-supplement-Supplemental_Tables.xlsx-Supplementary_Table_7-Unnamed_1
Caption: cardiomyocytes, cardiac fibroblasts, cardiac microvascular endothelial cells and coronary artery smooth muscle cells, respectively (**Supplementary Table 1**)

Genes (725): NLGN1, EXT1, MST1, IL27RA, IGSF11, SERPING1, SDK2, SERPINA7, OGN, GNPTAB, APOC4, SLAMF1, SLC43A3, FBLN5, C6, QSOX2, CANT1, FAM234A, SUSD2, PLOD3, TFRC, CASD1, INHBC, TMX3, ST14, AQP7, SLC29A1, LPL, TMEM231, ATG9A, TOR4A, EPHA2, NT5E, ITGB7, SERPINA4, SERPINA5, IL17RD, COL15A1, SEMA3C, PLD3, ADRA1B, PGAP6, ACP2, HSPG2, DNASE1L1, ATRN, INSR, BACE1, GALNT11, PROM1, ALB, P4HA1, SLC38A1, ICAM1, APOH, ICAM3, SLC6A6, SLC9D1, STT3B, ITGA2, F5, COL14A1, VASN, HEXB, TM2D1, FNDC5, ARSB, IGFBP3, SLC8A1, EXT2, P2RX4, DPP7, SLC8B1, SLC29A2, TMX4, C2, ABCC1, TGOLN2, NPR3, SCN7A, MPZL1, PLBD2, CD109, PLPP1, BSCL2, NTN4, MELTF, ARSD, EXTL3, TMEM245, SLC46A1, CLCN6, OSTM1, CD80, OLFML3, PLOD1, COL6A6, ECE1, SEMA4B, PTPRJ, CFB, GAS6, PXDNL, LAMA2, NAALADL2, ROBO2, ALG9, UNC5C, SLAMF7, IL17RA, SUN1, LAMA5, FAM151A, HLA-DPA1, PPM1L, PEBP4, PIGS, PTGFRN, LSMEM2, POFUT4, CD59, EPHA4, NPTXR, CD34, EPHB2, SLC9A7, CD163, FAM20C, GNS, F11, LMBRD1, LRRC8C, CLN5, P2RY2, VSTM4, SCARB2, C4BPB, APCS, SLC12A9, GGCX, SLCO3A1, SCN1B, SLC15A2, ENTPD1, NPTN, MEGF9, ADGRA3, EMILIN2, AOC3, COX5B, PAMR1, FSTL1, KIAA0319L, NAXD, ACKR3, SERPINC1, ADORA1, CD40, ABCB6, LMF2, UGGT1, MICA, LGALS3BP, SLC1A3, HEXA, SCN4B, LGMN, NECTIN1, M6PR, FAM20B, ANO5, NOMO3, SLC1A5, CFH, TSPAN3, ITIH4, MGAT5, SSR1, TOR1AIP2, ART4, GPLD1, SCARB1, MCAM, ABCC9, TSPAN8, MFAP5, TMEM63A, LRP5, CXADR, ASPN, BMP1, CD164, VSIG10, GALNT18, CLCN3, NCLN, TXNDC15, GAA, SORL1, FLT1, SLC39A8, HPR, TPST2, SERPIND1, SERINC1, SORCS2, PPT1, MRGPRF, PBXIP1, CDH13, HLA-DPB1, TMED7, CDC50A, HMCN1, C1QTNF3, ICAM2, FMOD, IGF2R, MMP23B, ALPL, PDGFRB, PLPP3, SIDT2, SLC12A4, CD44, CTSF, SGCE, RNF149, PDGFC, MEGF8, LARGE1, FAM174C, FAM234B, RPN1, TSPAN13, CLDND1, ANPEP, ACVR1, ATP6V0A1, AHSG, CTSB, ATRAID, LRG1, TMEM182, NCAM1, ABI3BP, EMB, GLMP, STS, LBP, CPM, PAM, SLC6A2, CNNM4, RCN1, DKK3, TENM2, ST3GAL6, ROR1, AGT, GLG1, LMAN2L, NCSTN, PTTG1IP, TOR1B, NPHS1, ATP6V0A2, ST3GAL1, POGLUT1, TMED4, PSAP, LAMP1, TSPAN4, IGSF3, EFCAB14, B3GALNT1, CFHR3, CACNA1C, ADAM17, IL6ST, ITGA4, ABCA8, C1GALT1C1, ATP1B3, MET, HSPA13, FKBP7, TM9SF1, GOLIM4, PRNP, B4GALNT3, TMEM9, FKRP, LILRB1, CFHR2, ENPEP, ADGRD1, SLC39A14, ASPH, SLC2A4, HS2ST1, TMEM43, NCEH1, H6PD, CD37, BMPR2, APOD, SERPINA10, SGCB, SLC19A2, EMC1, SIRPA, CLPTM1, ORM2, CD46, ITM2B, FAP, BCAM, IFNGR1, SLC9A6, SERPINA3, FCGR1A, NID2, FAT1, GNPTG, ITGA1, MOG, ST8SIA2, COL6A3, CD151, COL12A1, ABCA1, CACNA2D2, PTPRC, BST2, ADCY6, POGLUT3, LPA, FREM2, COL6A2, FGFR1, FURIN, LTBR, IGF1R, EMP3, CPB2, CALU, EMILIN1, DPP4, SLC44A5, ITGA7, DNER, C8B, APOF, HLA-DRB1, CACNA2D1, KCNE1, BSG, LTBP1, FAM174B, SLC39A6, POPDC1, ABCA9, ITGB5, PON1, CERS2, GPNMB, TMEM219, PECAM1, SORT1, LAMA4, HEPH, MGAT4B, TSPAN9, TMEM62, ITGA3, FBLN2, PTPRK, ADAM9, ERAP1, B4GALT3, CADM4, NAGPA, ERO1B, BPNT2, STT3A, ITGB2, HLA-DRA, PLTP, ITIH2, PLAUR, ERBB4, SIAE, FBLN1, SUCO, ACE2, BTD, GBA1, CFI, VTN, HRG, ORM1, CD276, LAMB2, NCOR2, ATP1B1, ITIH1, SLC22A4, SIL1, THSD4, SPPL2B, SLC26A8, RXYLT1, MAN2A2, SEMA6A, SLAMF6, CHST12, PCYOX1, TF, SPINT2, CNTNAP1, LIFR, ITGAV, ANGPTL2, DCN, MME, TINAGL1, PTPRM, CSGALNACT1, B3GNT2, CYBB, TTYH3, CNNM3, HSP90B1, HP, SLC7A2, PCDH7, ERBB2, STIM1, LAMP2, EDEM3, WNT11, IGSF1, TNFRSF1A, JCHAIN, P4HA2, SPPL2A, ITGA9, TMEM87B, FGG, ADAMTSL4, ADCY9, ACE, MFSD11, PVR, CADM2, TNFRSF19, PLA2G15, ROBO1, PTGDS, DSG2, ALCAM, SLC35A5, NRP1, GPC1, A4GALT, TMEM181, SLC38A9, SLC16A12, CDH2, TSPAN6, INHBE, LMAN2, SGCA, LRP4, HLA-G, ENPP4, SLC12A6, CLCN5, CD82, THY1, SLC11A2, PCDHB8, LRRN3, GPR107, PIK3IP1, CTSL, SLC7A1, AMIGO1, MPZL2, STAB1, CASQ2, CD48, TMEM87A, LRP1, HLA-C, EDNRA, HGSNAT, LAMC1, SLC4A7, CD36, PODN, ST3GAL4, HLA-A, TMEM259, APOB, TM9SF3, LGR4, GPC4, LRP12, ENPP5, ABCC5, LRPAP1, HPX, POMGNT2, ITFG1, ADGRL2, TMEM179B, CD55, CSPG4, DAG1, NECTIN2, POFUT2, PIGN, NOMO2, FGFRL1, MAN2B1, MMRN2, CHRNA6, SERPINA6, A1BG, FBN2, CD70, SLC2A13, COL6A1, GANAB, PCDH9, TLR3, EOGT, PLXNB2, SOD3, SRL, FAS, CD47, TMEM63B, IGSF8, CERS6, ANTXR1, IL13RA1, MUC13, LTBP4, SLIT2, CP, LAMB1, LRRC8A, DCBLD2, C1QA, STEAP4, CTSD, B4GAT1, MFGE8, SUN2, AGRN, ADAM10, SLITRK4, ADAM23, LRIG1, FKBP9, SELENOP, DGCR2, HLA-E, GGT7, GOLM1, PRELP, TIMP1, SERPINH1, CPD, PGAP1, MFSD8, KREMEN1, SEMA4C, AFM, FBN1, APLP2, MTX1, TPP1, SERPINA1, COLGALT1, CREG1, THBS1, SCN5A, CADM1, HRC, SIRPB1, SEL1L, CD63, CEACAM18, BTN2A1, ITGB1, SLC2A1, ADCY5, KNG1, C4BPA, CD58, GLB1, CORIN, KLKB1, SLC36A4, NNT, MCOLN1, TMEM106B, TMEM9B, HEG1, TMTC3, TMEM131, CHL1, NPC1, SEMA5A, C4A, SLC2A12, APMAP, S1PR3, ITGA5, F2, ABCA2, FCGRT, MIA3, SV2B, BMP10, PLXNB1, CD53, PON2, HYOU1, CPVL, SLC1A4, TSPAN31, GALNT17, SCAP, FOLR1, MUC3B, NPPA, PODXL, NUP210, ITGA6, CCDC126, FAM20A, AMBP, CD274, SLC3A2, NDUFB4, SLC6A8, CLPTM1L, SERPINF2, CDH11, FN1, ATP6AP1, LTBP2, VSIR, POMT2, PKD1, TRDN, PIGT, TGFBR2, F3, SLC15A4, PLXNA1, SSR2, S1PR5, LUM, SLC44A2, SLC12A7, ANO6, JAM2, SLC5A3, CFHR1, SGCD, GOLM2, GALNT1, F11R, RNF13, TM2D3, BGN, RFNG, MFAP4, ASAH1, LY75, MASP1, TMED9, APOM, FAM174A, CHST7, ADGRE2, GINM1, SLC22A5, GCNT2, CLU, SYPL1, WFS1, ADAMTS15, TTC17, PANX1, LTBP3, TNC, ITGAL, HLA-B, NEO1, IFNAR2, SEMA4D, POSTN, TMUB1, SGCG, DSC2, PROS1, ADAM28, ELFN1, SLC5A1, SLC12A2, LNPEP, MBTPS2, MYORG, A2M, SCN2B, ABCC8, GGT5, GRN
Column: NIHMS1874059-supplement-Supplemental_Tables.xlsx-Supplementary_Table_8-Unnamed_6
Caption: cardiomyocytes, cardiac fibroblasts, cardiac microvascular endothelial cells and coronary artery smooth muscle cells, respectively (**Supplementary Table 1**)

Genes (87): CD164, CD163, CD44, LRP1, CD70, F11R, NCAM1, PTPRC, THY1, CD34, ICAM2, CD46, NECTIN2, ART4, ITGB1, ITGAV, JAM2, ENTPD1, FGFR1, ATP1B3, CD80, LAMP2, CD36, BST2, MCAM, CD58, PTGFRN, TLR3, ITGA6, ADGRE2, ALCAM, CD274, CD63, NRP1, ITGA1, SLAMF7, PTPRJ, IL17RA, MELTF, IL6ST, MME, NT5E, CD40, SLAMF1, F3, IFNGR1, SLAMF6, ANPEP, SEMA4D, CD37, BSG, IGF2R, FCGR1A, PROM1, CD48, TNFRSF1A, CD109, NECTIN1, FAS, PVR, PRNP, DPP4, INSR, CD53, ACE, CD276, CD55, IGSF8, CD59, PLAUR, CD47, ICAM1, PECAM1, ENPEP, CD82, TFRC, LAMP1, BCAM, CD151, ITGA5, ERBB2, IGF1R, ICAM3, ADAM10, LIFR, ITGB2, CDH2
Column: NIHMS1874059-supplement-Supplemental_Tables.xlsx-Supplementary_Table_8-Unnamed_32
Caption: cardiomyocytes, cardiac fibroblasts, cardiac microvascular endothelial cells and coronary artery smooth muscle cells, respectively (**Supplementary Table 1**)

Genes (253): BMP10, GINM1, CHRNA6, FAM174B, HRG, B3GALNT1, GNPTAB, SCN5A, MBTPS2, SORCS2, TMEM245, ADORA1, PLA2G15, SERPINA4, TMED7, POMGNT2, CLCN3, CPB2, GALNT11, SERPINA5, SERPINF2, LMAN2L, PIGN, NPPA, PIGS, TMEM259, ITGAL, C8B, EDEM3, TSPAN31, IGSF11, TMUB1, FGG, IGSF1, PIGT, ITIH1, TMED4, SLC35A5, MIA3, LARGE1, CLCN6, EOGT, DNER, TM9SF1, GALNT17, EXTL3, APOC4, GPC4, C6, ENPP5, ADAM28, SCN4B, CFB, PIK3IP1, CADM2, HLA-DRB1, HS2ST1, ARSD, TMEM9B, AGT, LRG1, ABCC9, POFUT4, GCNT2, CD164, SLC36A4, SORL1, CSGALNACT1, PAM, MUC3B, CREG1, WNT11, PPT1, ALG9, B4GALNT3, STS, ANO5, ERO1B, CLPTM1L, LRP12, SPINT2, GALNT1, LBP, SERPINA7, SERPINA3, FOLR1, SV2B, APOD, MEGF8, SEMA6A, FAM20A, TOR4A, ABCA2, UGGT1, VSIG10, CFHR1, RXYLT1, SLC26A8, MOG, LRRN3, ST3GAL6, EXT2, FKBP7, SLC8B1, CASQ2, NPHS1, RPN1, NNT, POMT2, LSMEM2, SLC15A2, PKD1, PROS1, ST8SIA2, FAM20B, SLC38A9, ARSB, C4A, ERBB4, MGAT5, SLC2A12, TMEM9, ALB, F11, LUM, TF, IL27RA, ITIH4, NDUFB4, SELENOP, MFSD8, GGCX, POGLUT3, TMEM131, FAM234B, TMEM87B, AQP7, APOF, FAM174A, TMEM43, C4BPA, EFCAB14, APOM, CFHR2, LGMN, CHL1, TMTC3, PEBP4, NAXD, CPVL, PON2, TRDN, KLKB1, CFHR3, SERPING1, WFS1, COX5B, AFM, CFI, CXADR, ITM2B, GAS6, KCNE1, SLC5A1, CTSL, FREM2, SIL1, DPP7, CANT1, ABCC8, ENPP4, PON1, CP, INHBC, LPL, SERPINA10, SSR1, ERAP1, LIFR, CCDC126, TTC17, NCEH1, GGT7, GRN, HEXA, PGAP1, H6PD, SUN1, SLC1A3, FAM174C, JCHAIN, BTD, C2, TGOLN2, HEXB, ROBO2, B4GALT3, GANAB, FURIN, RNF13, CERS6, NOMO3, PBXIP1, TPST2, PXDNL, MAN2A2, POFUT2, SIAE, CLN5, SERPINA6, POGLUT1, GNPTG, NCLN, SCAP, MTX1, SLC29A2, LPA, TMX4, NPTXR, CASD1, BSCL2, ST3GAL4, A2M, ABCB6, GALNT18, HRC, TMEM106B, LMAN2, MST1, FNDC5, LRPAP1, KREMEN1, SLC22A4, SUCO, PCDHB8, SLC16A12, B4GAT1, ABCC5, CACNA1C, FAM151A, TMEM231, TMEM62, NCOR2, FKBP9, C1GALT1C1, TNFRSF19, CERS2, MFSD11, STIM1, NUP210, GPLD1, TMEM219, GOLIM4
Column: NIHMS1874059-supplement-Supplemental_Tables.xlsx-Supplementary_Table_9-Unnamed_6
Caption: cardiomyocytes, cardiac fibroblasts, cardiac microvascular endothelial cells and coronary artery smooth muscle cells, respectively (**Supplementary Table 1**)

Genes (490): OSTM1, SLC29A1, TMEM259, TMX3, GPLD1, CXADR, PTPRK, GALNT17, LRIG1, HLA-C, ITGA1, TMEM106B, ITGA6, HS2ST1, LAMP1, SEMA6A, MAN2B1, MFGE8, CACNA1C, LAMA2, EPHA2, PON2, ERO1B, FKRP, SLC11A2, DPP7, TSPAN8, ADGRL2, KIAA0319L, POSTN, NPC1, NECTIN1, MRGPRF, PODXL, SLC22A5, IGSF8, SORT1, RNF13, CD36, DGCR2, CFHR2, CLU, SLC4A7, ORM2, LRP4, TF, NOMO3, ATP6V0A2, LAMC1, CPVL, LGALS3BP, HRC, SERPIND1, SEMA4D, B3GALNT1, CACNA2D2, BSG, LY75, INHBE, SLC12A2, PLPP1, C6, DAG1, SLC2A13, HYOU1, NPR3, CLCN3, IL17RA, ITGB5, CDC50A, F5, SOD3, LPA, ADCY9, CD59, HLA-DPB1, CASD1, FLT1, SLC1A3, GNS, SLC5A1, IGF1R, ITGAV, C1QA, CD63, SEL1L, CP, ATG9A, ABCC1, CD46, SEMA3C, TMEM43, MFSD11, ITIH2, ADCY6, ADAMTSL4, PPM1L, CD109, TSPAN13, MET, AOC3, PSAP, SLC38A1, LMAN2, SLC1A4, ACE2, STT3A, ITGA9, SLC6A8, CTSL, GGT7, TSPAN31, SPPL2B, HLA-DPA1, BPNT2, PTPRJ, FAM20B, SUN2, GALNT11, MPZL2, VASN, SLC2A1, IGSF1, NAXD, LSMEM2, FGFR1, ATP6AP1, LMF2, TM2D3, ANGPTL2, ALPL, ANO5, HRG, P4HA1, ELFN1, TMED9, FSTL1, PLTP, SLC3A2, LTBP1, MASP1, HP, MMP23B, LRRC8C, SLC39A14, APLP2, MCAM, RXYLT1, JCHAIN, TSPAN3, TSPAN6, AMBP, MGAT5, SLC12A4, SORCS2, GPNMB, GBA1, BST2, SIL1, SERPINA6, LUM, PROM1, ENPP4, TOR4A, F3, EFCAB14, LMBRD1, CPD, CNNM4, TPP1, CACNA2D1, DSC2, MST1, POMT1, MEGF8, AGRN, PLOD1, NCEH1, FN1, ADCY5, COL6A6, SLC7A2, LAMB2, SEMA4B, SGCA, CPB2, ABCC9, TGFBR2, CHST7, PBXIP1, FAT1, SPPL2A, KLKB1, ORM1, CTSD, PRNP, ADGRE5, ITGA3, SERPINA3, SELENOP, STT3B, TMEM245, ATP6V0A1, POFUT4, SLC39A6, HEXA, APOB, ITGA7, SCAP, LMAN2L, APOM, SLC8B1, SLC36A4, ATRN, LAMA4, LAMB1, SLC9A7, CLDND1, SCN5A, TINAGL1, VTN, LNPEP, ANTXR1, NTN4, GINM1, ICAM1, SIDT2, ACVR1, MFAP5, ITIH4, SLC12A7, B4GAT1, SERPING1, CFHR3, CDH2, AFM, HEPH, LRP5, SORL1, CD44, GAA, CADM4, ACKR3, SUCO, COL6A3, SLIT2, TTYH3, EXT1, HGSNAT, PLBD2, TMED4, POPDC1, WFS1, CLCN6, SGCB, BTN2A1, CD47, IGF2R, CCDC126, EMC1, PVR, SLC12A9, PLD3, KNG1, EOGT, CALU, ST3GAL6, MCOLN1, ENPEP, TRDN, TMEM181, TM2D1, SLC6A6, HEG1, LPL, ADAM10, CFB, PLXNB1, MGAT4B, ITGA5, SRL, CORIN, GLG1, ENTPD1, ASPH, ECE1, THSD4, SYPL1, EXTL3, LRRC8A, B4GALNT3, SEMA4C, NID2, SLC19A2, SLC2A4, LTBP2, PECAM1, CSPG4, VSTM4, JAM2, TMEM179B, TMEM182, IL6ST, MPZL1, SERPINA4, SLC44A2, SLCO3A1, PLXNA1, TM9SF1, PCDH9, DSG2, ATRAID, ABI3BP, ST3GAL1, PANX1, FKBP9, FNDC5, NPTN, LARGE1, TM9SF3, FAM174B, SLC12A6, SV2B, TIMP1, APMAP, TMEM63B, VSIR, EMB, TLR3, CFI, IGSF3, MELTF, PLPP3, TOR1B, SIAE, ENPP5, HSP90B1, EXT2, SCN2B, CFH, SERPINC1, ABCB6, SERPINH1, ACP2, DKK3, FAM151A, APOD, SLC7A1, ADORA1, ITGB1, TENM2, CADM1, FAM234A, LGR4, PLOD3, CD58, A4GALT, F11, SLC8A1, TNFRSF19, M6PR, GPR107, TMEM248, PON1, ITFG1, PRELP, COL6A1, BMPR2, CD55, CD276, STIM1, AMIGO1, CD34, PIGS, TMEM87A, LAMA5, ALB, LAMP2, CD151, ERAP1, APOH, ABCA2, HLA-DRB1, ABCC8, ASAH1, CHST12, ADAM23, GPC1, SIRPA, NT5E, SGCG, THBS1, ALCAM, PXDNL, APCS, SCN1B, PCYOX1, GOLIM4, NCLN, MAN2A2, CD274, AHSG, S1PR3, TFRC, SERINC1, CLPTM1, TGOLN2, ITIH1, PCDH7, SLC15A4, SCN4B, PTGFRN, ROR1, HSPG2, GLMP, PTGDS, NCSTN, C1QTNF3, STEAP4, HLA-A, SEMA5A, CLN5, TMEM63A, FAM174A, CDH13, NCAM1, IGFBP3, ABCA8, FBLN2, C8B, TSPAN9, TMUB1, CD82, MFAP4, LRP1, EDNRA, ANO6, EMP3, ERBB2, ADGRD1, SERPINA10, C4A, GNPTAB, ARSB, SLC6A2, PGAP6, TOR1AIP2, ASPN, ERBB4, NRP1, TXNDC15, INSR, SUN1, SSR2, SLC9A6, ST3GAL4, BCAM, IFNGR1, SGCD, HPX, DCN, SLC46A1, FAM234B, COL6A2, SLC43A3, PTPRM, SERPINA1, DNASE1L1, SGCE, APOC4, C4BPB, BGN, ATP1B3, ATP1B1, GANAB, ADAM17, SUSD2, FBN1, PLXNB2, ABCA1, FCGRT, SCARB2, SLC15A2, BTD, HLA-B, GOLM1, LRG1, C4BPA, MBTPS2, ACE
Column: NIHMS1874059-supplement-Supplemental_Tables.xlsx-Supplementary_Table_10-Unnamed_1
Caption: cardiomyocytes, cardiac fibroblasts, cardiac microvascular endothelial cells and coronary artery smooth muscle cells, respectively (**Supplementary Table 1**)

Paper: PMC10030153
